Paper: PMC5415623
Gene lists read by software from the paper's tables and supplementary files (Rummagene). Names were converted to human gene symbols, whatever the organism studied; row order is not kept.

Column: fphar-08-00244.nxml--Gene_Name
Caption: Table **1**  Primer sequences for q-PCRLDHAHK1PHGDHPDK1GLUT1GDHGLSSLC7A11SLC1A5β-actin
Genes (8): GLS HK1 LDHA PDK1 PHGDH SLC1A5 SLC2A1 SLC7A11
